Source: Rummagene, which extracts columns of genes from supplementary tables. Genes are given as human symbols even where the study used another organism, and not in the table's order.

Genes (13): ACD CTC1 DKC1 NAF1 NHP2 NOP10 PARN RTEL1 STN1 TERT TINF2 WRAP53 ZCCHC8
Column: main.nxml--Gene
Caption: mutations in 14 different genes have been identified to date in patients with TBDs (**Table 1**)  TBD-associated genesTERT–DyskerinNOP10NHP2NAF1PARNZCCHC8TCAB1TPP1TIN2RTEL1CTC1STN1

Genes (12): CTC1 NAF1 NHP2 NOP10 PARN RTEL1 STN1 TERT TINF2 TPP1 WRAP53 ZCCHC8
Column: main.nxml--Encoded_protein
Caption: mutations in 14 different genes have been identified to date in patients with TBDs (**Table 1**)  TBD-associated genesTERT–DyskerinNOP10NHP2NAF1PARNZCCHC8TCAB1TPP1TIN2RTEL1CTC1STN1

Paper: PMC7948428
